Paper: PMC10957523
Gene lists read by software from the paper's tables and supplementary files (Rummagene). Names were converted to human gene symbols, whatever the organism studied; row order is not kept.

Column: mmc1.docx-0-SORT1
Genes (5): SORT1 MALT1 SYK BLNK CD36
